Paper: PMC13546540
Gene lists read by software from the paper's tables and supplementary files (Rummagene). Names were converted to human gene symbols, whatever the organism studied; row order is not kept.

Column: v1.xml-Table_1-Gene_name
Genes (53): ADCY8, ADGRF1, ALDH3B2, AMBN, ANKFN1, BPIFA1, C16orf89, CEACAM7, CHGA, CLPS, CPA1, CPA2, CRTAC1, CYP11B2, CYP2A13, CYP2A7, DAPL1, FABP7, GCG, GLS2, GPR50, HHATL, HS3ST4, IGDCC3, IGFN1, KIRREL2, KLK11, KLK4, LGALS14, MUC5AC, MUCL1, ODAM, OPRK1, PAK5, PGC, PLD5, PRSS1, PRSS2, RBPJL, REG1A, REG1B, REG3A, REG3G, RTL1, SERPINB3, SH3GL3, SI, SLC6A20, SST, SYT8, TRARG1, TRIM63, WIF1

Column: v1.xml-Table_2-Feature_gene
Genes (24): ALDH3B2, BPIFA1, C16orf89, CHGA, CRTAC1, CYP2A13, GCG, GLS2, IGDCC3, IGFN1, KIRREL2, KLK11, KLK4, LGALS14, ODAM, PGC, PLD5, RBPJL, RTL1, SERPINB3, SH3GL3, SI, SYT8, WIF1
